Source: Rummagene, which extracts columns of genes from supplementary tables. Genes are given as human symbols even where the study used another organism, and not in the table's order.

Genes (7): CDH13 CNTFR DRD4 HTR1B MAOA SLC6A2 SLC6A3
Column: AJMG-171-982.nxml--Gene
Caption: previously provided evidence of association with ADHD in two or more studies (see Table **I**)  Genetic Markers Chosen for Genotyping in Population‐Based Twin Sample aCDH13CNTFRDAT1DRD4HTR1BMAOASLC6A2SNAP‐255HT2A

Paper: PMC5031223
